Gene lists read by software from the paper's tables and supplementary files (Rummagene). Names were converted to human gene symbols, whatever the organism studied; row order is not kept.

Genes (5): GLE1, HP, PACC1, PPP1CB, QPCT
Column: 1752-0509-7-S2-S6.pdf-8-Method

Paper: PMC3851956
